Gene lists read by software from the paper's tables and supplementary files (Rummagene). Names were converted to human gene symbols, whatever the organism studied; row order is not kept.

Genes (181): A2M, ABAT, ABCA5, ABCC6, ABCC8, ABCG1, ABCG2, ADGRF5, ADGRG1, AKR1C1, AKR1C2, ALDH1A1, ALOX5, APOH, AQP3, ARHGEF28, ARHGEF3, ASPN, ATP1B1, BTG1, CD36, CD46, CEL, CELA3A, CFAP70, CFI, CFTR, CHGB, CIDEB, CLDN3, CLMN, CLN6, CLU, CNTN3, CPA1, CPA2, CPB1, CPE, CPEB4, CPS1, CRACDL, CREBL2, CTRB2, CXCL2, CYP3A5, CYP4V2, CYS1, DCDC2, DDC, DEFB1, DENND2D, DENND4A, DENND4C, DHRS2, DNAJB14, DTX3L, EHF, ELF3, ENTPD3, ERO1B, FOXA2, FOXP2, FST, FXYD2, GAS2, GATM, GC, GCNT3, GNPNAT1, GSTA1, GUCY1A1, HINT3, HIP1R, IAPP, ICAM2, IL32, IL6R, INS, ITGB6, ITGB8, KAT2B, KCNAB1, KCNJ16, KCNJ8, LCN2, LCORL, LLGL2, LONRF2, LONRF3, LYSMD2, LYZ, MAFB, MANSC1, MAOA, MGAT4A, MMP7, MPZL3, MTSS1, MTUS1, MUC1, N4BP2L1, NANOG, NCOA1, NEUROD1, NKX2-2, NPNT, NR3C2, OLFM4, PCDHB4, PDCD4, PDE8B, PDK4, PDZK1, PDZK1IP1, PIK3AP1, PILRB, PLA1A, PLA2G1B, PLVAP, PNLIP, PNLIPRP2, PPID, PPY, PRKAR1A, PRLR, PROX1, PRSS1, PRSS2, PRSS3, PSD4, PTPRN2, RAB26, RASSF4, RASSF5, RASSF6, REEP1, REG1A, REG1B, REG3A, RNF128, RPH3AL, RUFY3, SARAF, SAT1, SATB1, SCG2, SCGN, SELENOP, SERPINA1, SERPINA3, SERPINA5, SERPINB1, SGK3, SH3TC1, SH3YL1, SHC2, SLC3A1, SLC40A1, SLC44A3, SLC60A1, SOX2, SPARCL1, SPINK1, SST, ST14, SVIP, SYTL1, TACSTD2, TCN1, THBD, TM4SF4, TMC4, TMEM163, TMEM176A, TMEM176B, TNFSF10, TSPAN8, TTR, UNC5CL, ZMAT1, ZNF91
Column: JO2011-609259.nxml--Gene_symbol
Caption: HNSCC-ALDH1− cells overexpressing Bmi-1 demonstrated higher expression levels of embryonic stem cells (ESCs) transcriptomes (**Table 3**)  The expression profiling of up-regulated genes in ALDH1−/Bmi1-overexpressed as compared to ALDH1− HNSCCA2MABATABCA5ABCB1(MDR1)ABCC6ABCC8ABCG1ABCG2AKR1C1AKR1C2ALDH1A1ALOX5APOHAQP3ARHGEF3ASPNATP1B1BTG1C2orf55CD36CD46CELCFICFTRCHGBCIDEBCLDN3CLMNCLN6CLUCNTN3CPA1CPA2CPB1CPECPEB4CPS1CREBL2CTRB1 /// CTRB2CTRB2CXCL2CYP3A5CYP4V2CYS1DCDC2DDCDEFB1DENND2DDENND4ADENND4CDHRS2DNAJB14DTX3LEHFELA3AELF3ENTPD3ERO1LBFOXA2FOXP2FSTFXYD2GABBR1 /// UBDGAS2GATMGCGCNT3GNPNAT1GPR116GPR56GSTA1GUCY1A3HINT3HIP1RIAPPICAM2IL32IL6RINSITGB6ITGB8KCNAB1KCNJ16KCNJ8LCN2LCORLLLGL2LONRF2LONRF3LYSMD2LYZMAFBMALAT1MANSC1MAOAMEG3MFSD4MGAT4AMMP7MPZL3MRC1 /// MRC1L1MTSS1MTUS1MUC1N4BP2L1NANOGNCOA1NEUROD1NKX2-2NPNTNR3C2OLFM4PCAFPCDHB4PDCD4PDE8BPDK4PDZK1PDZK1IP1PIK3AP1PILRBPLA1APLA2G1BPLVAPPNLIPPNLIPRP2POU5F1(Oct4)PPIDPPYPRKAR1APRLRPROX1PRSS1PRSS2PRSS3PSD4PTPRN2RAB26RASSF4RASSF5RASSF6REEP1REG1AREG1BREG3ARGNEFRNF128RPH3ALRUFY3SAT1SATB1SCG2SCGNSEPP1SERPINA1SERPINA3SERPINA5SERPINB1SGK3SH3TC1SH3YL1SHC2SLC3A1SLC40A1SLC44A3SNAI2(Slug)SNAI3(Snail)SOX2SPARCL1SPINK1SSTST14SVIPSYTL1TACSTD2TCN1THBDTM4SF4TMC4TMEM163TMEM176ATMEM176BTMEM66TNFSF10TSPAN8TTC18TTRUNC5CLZMAT1ZNF91

Paper: PMC2948925
